Source: Rummagene, which extracts columns of genes from supplementary tables. Genes are given as human symbols even where the study used another organism, and not in the table's order.

Genes (331): ABITRAM, ABLIM3, ACACA, ACOT6, ADAM15, AFAP1L2, AGRN, ALKBH5, ALOX15B, ANAPC1, ANAPC15, AP1AR, APOA1, APPL1, ARG1, ARG2, ARHGAP35, ARHGDIA, ASAH1, ASIC1, ASTN1, ATAD5, ATP10B, ATP6V0B, AURKC, AVPR1A, AVPR2, BAMBI, BCL2, BCLAF1, BDKRB1, BDNF, BIN1, BMP5, BRD4, BTBD18, C2CD3, C3, C5AR1, CA9, CACNA2D3, CACNB2, CACTIN, CADPS2, CASQ2, CAV3, CC2D2A, CCL16, CCL3, CCNB3, CD36, CDC42, CDT1, CHPF2, CINP, CLSTN3, CREB3L2, CST7, DDRGK1, DEFB110, DERL2, DGKI, DKK1, DNAJA1, EHD2, EIF2B4, ELAVL4, ELL, ELOVL2, ENPP1, EPHA10, EXOSC5, EZR, F2, FFAR4, FGF10, FGFR1, FGFR3, FLRT3, FMN1, FOSB, FOSL1, FOSL2, FOXC1, FOXK1, FOXN1, FOXO3, FTO, FURIN, FYN, GABRB2, GATA1, GHSR, GPR101, GPR161, GRB10, GRIK1, GRM2, GSPT1, GTF2H2C, GTF3C5, H1-0, H1-5, H2AX, H3C10, H4C12, HACL1, HAMP, HAND1, HAVCR2, HES1, HMGA2, HMGCR, HNF4A, HNRNPD, HNRNPK, HRK, HSD11B2, HSPA2, HTN1, HYAL2, ID1, IFIT2, IFNA13, IFNA5, IL10RA, IL13, IL18, IL6, IL7R, IMPA1, IMPDH1, INS, INTS14, IP6K2, ITCH, ITGB1, ITPR2, JAK2, KALRN, KAT2A, KCNJ10, KCNK15, KCNMB1, KIF14, KIT, KRTAP1-1, LEF1, LETM1, LGALS9, LGMN, LRP4, LTF, MAGEA2, MAP2K3, MAPK8IP2, MLH1, MMP7, MRPS34, MST1, MT-ATP6, MUC7, NBL1, NDUFA13, NEDD4, NEDD4L, NFKBID, NIN, NKD1, NLRC4, NMUR2, NOS2, NOS3, NOTCH3, NPHS1, NPPA, NPSR1, NTF3, NTRK1, NTSR1, NUSAP1, OR10K1, OR11H2, OR2J3, P2RX3, P2RX7, PARP9, PARVG, PAWR, PAX8, PCGF6, PDGFD, PFKL, PHF1, PHLDA1, PIEZO1, PIK3CA, PLA2G1B, PLCL2, PLEKHA4, PLEKHG4, PLRG1, PLS3, PLXNA3, PMAIP1, PML, PPARA, PPAT, PPFIA2, PPP1R1B, PPP3CA, PRAMEF12, PRKAR1A, PRKDC, PRMT2, PROX1, PSMD1, PSMD5, PSMG2, PTAFR, PTN, PUM1, RAB15, RAB3A, RABGAP1L, RAF1, RAP1GAP, RBMY1A1, RDX, REG3A, RESF1, RHOA, RHOH, RHOQ, RNF138, RNH1, ROCK2, RPL28, RPS28, RPS3, RPS7, RSPO1, RUNX3, S100A8, SBF2, SCAP, SCN5A, SEC31A, SEMA6D, SENP6, SERPIND1, SERPINF1, SFRP2, SH3PXD2A, SH3PXD2B, SHMT1, SIRT1, SKA3, SLAMF8, SLC11A2, SLC13A3, SLC26A5, SLC7A11, SLC9A1, SNW1, SNX11, SP1, SPHK1, SPOP, SPTBN1, SPTBN5, SRC, SRD5A1, SREBF1, SRGAP3, STAT3, STOML2, STX1A, SYK, SYNE2, SYNGAP1, SYNGR1, TACR2, TAOK3, TAS2R39, TBX21, TBX3, TCAP, TEX11, TFAP2B, TGFB1I1, TGFBR2, THBS2, THEMIS, THOC7, TKFC, TLR3, TLR8, TLR9, TMBIM6, TNFRSF12A, TNR, TOLLIP, TP53, TP63, TPX2, TRADD, TRIM58, TRIML1, TRNP1, TRPC4AP, TRPV1, TRPV4, TTYH1, TUB, TWSG1, UBR2, UCP3, UNC13A, USP4, VAMP7, VAPB, VEGFA, VPS36, VPS37C, YTHDF1, YWHAE, ZBTB16, ZKSCAN3, ZNF219, ZNF521
Column: bt-30-1-98-supple2.xlsx-GO_BP-Unnamed_399

Genes (337): ABHD5, ABL2, ADAM12, ADAM17, ADAM9, AKR1C3, ALKAL2, AMBP, ANGPT4, ANK1, ANKRD17, ANXA1, ANXA7, APOA2, APOB, ARC, ARG1, ARG2, ARHGAP44, ASCL1, ASPM, ASTL, ATM, ATP2B1, ATP2B4, ATP6V1G2, ATP7A, BHLHE40, BIRC7, BMP6, BMP7, C1QTNF12, C4A, C6orf89, CA12, CACNB3, CACTIN, CAMK2G, CAPN2, CASP9, CATSPER4, CAV1, CCL17, CD74, CDC14B, CDC25A, CDH1, CEND1, CHMP4C, CLASP2, CLCC1, CLCF1, CNTNAP1, COPRS, CTR9, CX3CL1, DBNL, DDAH2, DECR2, DEFB104B, DEFB112, DET1, DOLK, DUSP22, DZIP1, EIF2B3, EIF4H, ENPP2, EXOSC3, F11R, F2R, F2RL3, FAM110C, FASTKD3, FBXL13, FGF13, FGFR2, FGFR4, FLRT2, FLT3LG, FMN1, FMOD, FOXD1, FRMPD4, FXYD5, FZD2, GATA3, GIPR, GMCL1, GPAM, GPR61, GRIK2, GRM3, GTPBP4, H1-2, H1-6, H2AZ1, H3C2, H4C11, HAUS7, HAVCR2, HCN2, HDAC2, HES5, HEY1, HGS, HHEX, HMOX1, HNF1B, HNRNPU, HOMER1, HOOK1, HOXA2, HOXA3, HSF1, HSPA1A, HTN3, HTRA2, ID2, IFI27, IFIT1, IFNA14, IFNA6, IKBKG, IL11, IL1R2, IL38, ILK, IMPA2, IMPACT, IMPDH2, INHBB, INKA2, INPPL1, INS, INSIG1, ISYNA1, ITGB2, JAK2, JAK3, KAT8, KCNJ11, KCNJ2, KCNK2, KDM1A, KIT, KLF10, KLF3, KRAS, LEPROT, LGALS1, LGALS9, LIF, LIMCH1, LPCAT2, LRP6, LRRC32, LTA, LTB4R2, LTK, MAGI3, MANBA, MAP1A, MAP1S, MAP2K5, MATN4, MBD5, MCOLN3, MKKS, MMP19, MST1R, MT-ATP8, MTERF3, MTOR, MX1, MYB, MYLIP, MYOCD, MYOM1, MYOZ1, NAPA, NECAB2, NOLC1, NOTCH1, NOTCH4, NPPA, NPY5R, NR4A3, NSUN4, NTRK1, ONECUT1, OR14J1, OR4C3, OR51B4, OR6Y1, OR8D4, ORAI1, OSTF1, P2RX4, P2RX7, P2RY12, PCBD2, PCSK6, PDGFA, PFKM, PGLYRP4, PHF2, PIAS4, PIK3CB, PLA2G2F, PLCG1, PLIN5, PML, POT1, POTEF, POU2F3, PPARD, PPFIA1, PPP1R9A, PRDM1, PRMT1, PSMB10, PSMC5, PSMD2, PSMD7, PTEN, PTPN23, PUF60, PYCARD, PYY, RAB1B, RAB9A, RAB9B, RAP2A, RAP2B, RB1CC1, RBFOX2, RBPMS2, RC3H2, RELA, RHOF, RHOG, RHOQ, RIT2, RNF17, ROCK1, RPH3A, RPL10A, RPL29, RPS29, RPS6KB1, RREB1, RYR2, S100A12, S100A13, S100A9, SACK1D, SCARB1, SCN3B, SCPEP1, SEC61A1, SELENOK, SERPINA1, SFRP5, SGK3, SHANK2, SHARPIN, SHH, SHMT2, SHROOM3, SIPA1L1, SLC12A5, SLC30A5, SLC39A12, SLC6A17, SMARCC2, SNAI1, SNAPIN, SNCA, SNW1, SNX25, SOHLH2, SPG21, SPIRE1, SPOCK2, SPR, SPTBN2, SPTLC2, SQSTM1, SREBF1, SREBF2, SRF, SSH3, STAT5A, STX4, SURF1, SZT2, TACC1, TARDBP, TAS2R40, TAX1BP1, TCF7L2, TDP2, TFAP2B, TFPI, THOC5, THY1, TIAM1, TLR4, TNFSF11, TNFSF12, TP53BP1, TRIM32, TRIM46, TRMT10C, TRPC5, TRPV2, TRPV6, TSEN2, TWIST1, U2AF1L4, UBA52, UBE2J1, UBR5, UBXN6, UGT2B4, UPF1, URM1, USP25, USP28, USP44, VEGFC, WDPCP, WNT3, YY1, ZFYVE28, ZP3
Column: bt-30-1-98-supple2.xlsx-GO_BP-Unnamed_400

Genes (329): ABHD12, ABL2, ADAM9, AFDN, AKAP6, ALOX12, ALS2CL, ANKRD17, AP3B1, AP4M1, APC, APEX1, APOBEC3A, AR, ARG1, ARG2, ARL2BP, ATP2B2, ATP4A, ATP6V0A1, AUTS2, AVPR1B, BCL11A, BGLAP, BMAL1, BMP7, BRAF, BUD31, C4B, CACNA1C, CACNB4, CCDC39, CCL18, CCL28, CCN3, CCT3, CD74, CDC14A, CDC25B, CDT1, CFLAR, CHRNA9, CLEC6A, CNTN2, COBL, CPEB3, CPTP, CRTC3, CXCL12, CYP27C1, DDAH1, DDX39B, DEFB113, DENND3, DKK1, DMAC2, DMKN, DNAJC3, DOCK10, DOK2, DTNBP1, EIF2B2, ENPP3, EPHA6, EPPIN, EPX, EXOSC1, F2RL1, FAR1, FBXL3, FEN1, FGFR1, FGFR4, FH, FHOD1, FLNA, FN1, FOLR1, FOXA1, FOXC1, FOXF1, FOXP2, FOXP3, FSCN1, FSHB, FZD5, GALNT11, GAP43, GAREM1, GDI2, GIGYF2, GM2A, GMCL2, GPER1, GRIK3, GRIN1, GSK3A, GSK3B, GTPBP4, H1-3, H2BC5, H3-3A, H4C1, H4C3, HAMP, HCK, HDAC4, HEY2, HIF1A, HK3, HMGA2, HNRNPH3, HPCA, HSD17B7, HSPA1B, HSPA5, HYAL1, IFIT3, IFNA16, IFNA7, IGF2, IL12B, IL17RC, IL20RB, ING2, INPP1, INS, INSR, IQSEC1, ITGB3, ITGB8, JUN, KCNE4, KCNJ12, KCTD13, KLHDC10, KLK14, KNG1, KRTAP9-9, LARP1, LBR, LGR6, LHX1, LMO4, LOX, LRP5, LTK, LZTS3, MAP1A, MAP1B, MAP2K6, MFF, MMD, MMP19, MRPS16, MSGN1, MT-CO1, MT3, MTMR2, MYD88, MYH9, NCALD, NCAM1, NCKAP1L, NCOA1, NCR3, NF1, NFE2L1, NIPBL, NLRP1, NLRP14, NOTCH2NLA, NOX4, NPPB, NPTN, NRAS, NRP2, NSMCE2, NTRK2, OAS2, OR10C1, OR4S1, OR51B2, OR5F1, OR6K3, P2RX5, PABPN1, PAXIP1, PCNA, PDE3B, PDE4B, PDGFB, PDGFRB, PDP1, PHF21A, PI3, PIAS4, PICALM, PIGX, PIK3C3, PIK3CD, PITPNM2, PLA2G2D, PLAC8, PLCB1, PLCG2, PLPPR2, PLXNA3, PLXND1, PPARG, PPBP, PPFIA3, PRAMEF8, PRDX1, PRKCZ, PRKRA, PRRX1, PSMC1, PSMD3, PSMD8, PTH, PTPN13, PTPN22, RAB11B, RAB17, RAB1A, RAB6A, RAN, RB1, RBM38, RELB, REN, REST, RHBDD1, RHOA, RIOK3, RIT1, RNF207, RPL3, RPL31, RPS27L, RPS6KB1, RPSA, RYR2, S100A7, S100A8, SAA1, SALL1, SARS2, SCARA3, SCARB2, SCEL, SCN2A, SCRIB, SCUBE3, SEH1L, SENP1, SETD3, SETD5, SH3RF3, SHANK3, SKIL, SKOR1, SLC16A1, SLC17A7, SLC1A3, SLC25A20, SMARCD1, SNX6, SOX4, SPG11, SQLE, SREBF2, SRF, SSBP1, STAT5B, STXBP3, SYBU, SYMPK, TAS2R41, TBX20, TCAP, TCF15, TCP1, TDRD1, TEK, TESPA1, TGFB1, THBD, THEMIS, TIMM22, TLE1, TLR2, TLR4, TLR5, TLX1, TMEM59, TNIK, TNIP2, TNKS, TP63, TRAPPC8, TRIM5, TRMT1L, TRPC6, TRPM4, TULP1, TWSG1, UBB, UCHL5, UFC1, UGT2B7, ULK4, UNC5CL, USP17L2, USP29, VCPKMT, VIL1, VILL, WNT4, WNT5A, WWC3, WWTR1, XPO1, ZC3H12A, ZFAT, ZMYND10, ZNF346, ZSCAN2
Column: bt-30-1-98-supple2.xlsx-GO_BP-Unnamed_401

Genes (336): ABCA4, ACADM, ACOX2, ACSM5, ACTB, ALOX15B, ALPL, AMOTL2, ANAPC2, ANKZF1, ANLN, APEX1, APOA1, APOB, APOBEC3F, APOD, APPL1, ARG1, ARHGAP24, ARHGAP25, ARHGEF18, ASF1A, ATF4, ATG5, ATP2A2, ATP2B3, ATP4B, ATP6AP1, ATP6V1D, B4GALT1, BAG3, BAIAP3, BCL10, BCL6, BDKRB1, BID, BMAL1, BMP2, BMPR1B, BRD7, C15orf62, C1GALT1C1, C4BPA, CACNA1D, CACNG1, CAMSAP3, CARD8, CAV1, CAV2, CBL, CCDC69, CCK, CCL19, CCL5, CCR2, CCT5, CDC25C, CDC42, CDK11A, CDKL5, CHMP5, CHST11, CHSY1, CLDN17, CLSTN1, CNIH2, CTSA, CTU2, CXCL10, CXCL16, DACT1, DEFB106B, DEFB114, DEPTOR, DNAJB9, DOK4, DOK7, DPH3, DTL, ECRG4, EIF2B5, FABP4, FANCL, FBXO43, FER, FERRY3, FEZF1, FEZF2, FGA, FGFR3, FGG, FHIT, FIP1L1, FOLR2, FOXA2, FOXI1, FPR1, GABRB3, GAL, GATA1, GNA15, GRIK4, GSK3B, GTF2H2C_2, H1-4, H2BC3, H3-3B, H4C4, H4C8, HACD3, HEBP2, HEMK1, HES1, HFE, HIGD1A, HK2, HMGB1, HPN, HSPA1L, ID3, IFNA1, IFNA17, IFNA8, IFT88, IGFBP5, IGL, IL18, ING5, INS, INSIG1, INSRR, IPPK, IRS1, ISG20L2, ITGA2, ITGB1BP1, ITGB4, ITIH1, IYD, JUNB, KCNJ13, KDM6B, KIF18A, KIRREL2, KLK14, KMO, KRAS, KRT18, KRT73, KRTAP4-6, LAMTOR1, LCK, LDB1, LDLRAP1, LIF, LIMCH1, LIN28A, LPO, LRP1, LRRC26, LST1, LTF, LYN, LYZL6, LZIC, MAP2, MAP2K7, MAPK8IP2, MDFIC, MESP1, MEX3D, MINAR1, MMP9, MRI1, MRPL16, MRPS18C, MT-CO2, MTCP1, MTRR, MUSTN1, MYO10, NCKAP1L, NEDD4, NEIL1, NF2, NFE2L2, NPHP3, NPM1, NPPC, NRP1, NT5E, NTN4, NTRK3, NUP62, OAS3, OR10J4, OR2I1, OR4C5, OR5AP2, OTUD4, P2RX2, P2RX7, PAK1, PAK5, PAM16, PATZ1, PAXBP1, PCM1, PCOLCE, PCYT2, PIK3CG, PIK3R1, PIK3R5, PLK1, PODXL, POPDC2, PPAT, PPIB, PPP1R11, PPP1R9A, PPT1, PRAMEF12, PRAMEF17, PRDM9, PRKACA, PRKG1, PRM2, PRNP, PSMC2, PSMC6, PSMD4, PSMD9, PTH1R, PTRH2, PUDP, RAB14, RAB27A, RAB3A, RARA, RASSF9, RCBTB1, RECK, REG1A, RELN, RENBP, RHBDF2, RIMBP3B, RNASEL, RPL32, RPL4, RUFY3, RUNX2, S100A9, SAMHD1, SCARA3, SCN5A, SCP2, SCRIB, SDC4, SEMA7A, SENP6, SERPINA4, SERPINA6, SERPINB3, SETD1A, SF1, SHANK1, SKI, SLA2, SLC25A23, SLC34A1, SLC35D1, SLC39A4, SLC44A4, SLC7A14, SMARCD2, SMG6, SON, SOX5, SOX6, SPAST, SPOCK2, SRD5A1, SRF, SSH1, STAT2, STXBP3, SULT1A1, SUN1, SYT17, SYTL4, TAF9B, TAS2R43, TBCD, TCF21, TERF1, TGFB1, TGM2, THBS1, TIPARP, TLE2, TLR3, TLR9, TLX2, TMEM119, TMEM14B, TNF, TNFRSF11A, TNFRSF14, TNIK, TP63, TPCN1, TPI1, TPX2, TRIM14, TRIP11, TSC1, TSKU, TSPAN6, UBC, UGT2B15, ULBP2, USP8, UTP25, VCX2, VPS4B, WIPF3, WNK1, WNT3A, WNT5A, WNT7A, XIAP, YTHDF2, ZCCHC3, ZHX3, ZNF335
Column: bt-30-1-98-supple2.xlsx-GO_BP-Unnamed_402

Genes (335): ABCC8, ABLIM3, ACAT2, ACSL1, ACTB, ADAM19, AHNAK, AIM2, ANAPC11, ANKRD1, ANKRD7, ANO8, ANXA7, APRT, ARHGAP35, ARHGEF1, ASIC1, ATG3, AZU1, BAG2, BCL2, BEX4, BGLAP, BID, BIN2, BIRC2, BMPR2, BRMS1L, BSG, C1QA, C1QBP, CACNA1S, CASK, CASQ1, CAV3, CCDC69, CCDC8, CCDC88A, CCL1, CCL19, CCL20, CCN1, CCNA2, CDC42, CDC7, CDHR2, CDK13, CDK5R1, CEACAM6, CENPI, CFH, CFLAR, CHD7, CHRNA6, CLDN1, CLEC5A, CLIC5, CNOT7, CNTN2, COQ5, CX3CL1, CYP26C1, DCHS1, DEFB105B, DEFB115, DENND5A, DLL1, DMRTA2, DMXL2, DOK7, EEF2K, EIF2AK2, ENAH, ENPP4, EPB41L5, ERI3, ERRFI1, EVL, FASTKD2, FASTKD5, FBXO2, FBXW5, FES, FGB, FGFR2, FGR, FLNA, FOXF2, FOXH1, FOXJ1, FOXM1, FOXP1, FPR2, FREM2, FZD1, GABRA1, GABRD, GADD45B, GATA3, GBP1, GINS2, GNAI2, GPD1L, GRIK5, GSK3A, GSTM2, GTSE1, H1-1, H1-5, H3-3A, H4C2, H4C6, HAND1, HAVCR2, HCN1, HES3, HGF, HMGCR, HOXA1, HOXA5, HPX, HSF1, HSPA2, HSPB1, HTR1B, ICAM1, IFNA2, IFNA21, IGLL1, IL21R, ILK, INPP5A, ITGAM, ITGB1, ITGB5, ITIH2, JUND, KCNJ14, KDR, KLK14, KLRK1, KMT2B, KMT2D, KPNB1, KRT20, KRTAP2-1, L1CAM, LAIR1, LAMB1, LAMP1, LAS1L, LAT, LDOC1, LEP, LIG4, LIME1, LRP1, LSM14A, LY6G6D, LYN, MAGI2, MAP2K4, MAPK8IP2, MAPT, MDM2, MED20, MFN1, MKKS, MRGBP, MRPS7, MT-CO3, MTOR, MVB12A, MYORG, NCOA1, NDRG4, NFATC1, NFKB1, NGFR, NKAP, NMNAT1, NPPC, NPR1, NPR2, NPRL3, NTSR1, NUP43, OBSL1, OPA1, OR11L1, OR1A2, OR2A2, OR52L1, OSM, OXSM, P2RY1, PAIP2B, PANX1, PARD3, PAX2, PDE4D, PDE7A, PDGFA, PDGFRA, PDX1, PDXP, PGLYRP4, PIAS1, PID1, PIK3C2A, PIK3R1, PIK3R2, PITPNM1, PIWIL2, PIWIL3, PLD6, PLOD3, PLXNB3, POLH, POLK, PPIA, PPP1R1B, PPP2CB, PPP2R5B, PRAME, PRAMEF8, PRKAA1, PRKCZ, PROK1, PROM1, PSMC3, PSMD1, PSMD5, PYGL, RAB3B, RAB5C, RAD54L, RARB, RB1, REEP6, RELL2, RGS2, RHOA, RHOD, RIMBP3B, RIMS1, RIPK2, RNASE10, RNF167, ROBO1, ROR2, RPL10A, RPL34, RPL5, RPS3, RRAD, RUNX2, SERPINB5, SERPINH1, SETDB1, SF3A2, SFRP1, SFTPA2, SH3RF3, SIN3A, SLC1A1, SLC3A2, SLC52A2, SLMAP, SLURP1, SMARCD3, SMURF1, SNAI2, SNAPIN, SOX5, SOX9, SPIDR, SPTA1, SRD5A2, SST, ST8SIA3, STAT3, STK11, STYXL1, SYCE3, SYVN1, TAS2R31, TBC1D10A, TBC1D10B, TBCE, TENM4, TERT, TET2, TFAP2A, TFPI2, TGFB2, THY1, TIMM50, TLE3, TLR4, TLX2, TMBIM6, TMIGD1, TMSB15B, TNFRSF11B, TP53, TPR, TRAK1, TRIM32, TRNAU1AP, TRPV6, TSC2, TWIST1, UBA52, UBE2N, UBE2V2, UBXN1, UFL1, UGT2B17, ULBP1, USP37, VCX3A, VRK3, VTCN1, WASHC3, WNT4, WNT7A, XK, ZBTB20, ZBTB7A, ZC3H12A, ZMYND8, ZNF345, ZNF580, ZSWIM8
Column: bt-30-1-98-supple2.xlsx-GO_BP-Unnamed_403

Genes (326): ABCC8, ACAA1, ACBD6, ADIPOQ, AICDA, AIDA, AKR1C8, AKR1D1, ALDH1A2, AMELX, ANAPC4, APOD, APOH, ARAF, AREG, ATP11B, ATP2B4, ATP5PB, ATP6V0D2, AVP, BBS7, BCL9, BIK, BIN3, BMP4, BRSK1, BTRC, C4BPB, CAAP1, CACNA2D1, CAMSAP2, CASP3, CAV1, CCL21, CCL3, CCN1, CCND3, CD177, CD34, CDC20, CDC45, CEACAM1, CERS2, CHD7, CHP2, CHRD, CHRNA9, CMTM6, CPEB4, CRTC1, CUL4B, CXCL9, DAPK2, DCDC2, DCSTAMP, DDI2, DEFB116, DGKI, DKKL1, DNAI2, DYDC2, DYNC2LI1, DYNLT1, DYRK2, FBXL6, FGA, FGF8, FGFR4, FHL2, FIBIN, FMNL1, FNTA, FOS, FOXD1, FOXJ1, FOXK2, FOXP1, FSHB, FSHR, FXYD1, GABRA2, GABRE, GAS1, GATA4, GFRAL, GNAO1, GPR173, GPX1, GRIN1, GSDMD, GSK3B, GSTP1, H1-6, H3-3B, H4C12, H4C5, HBZ, HDAC3, HDAC9, HDHD2, HFE, HHEX, HLA-G, HMOX1, HOMER1, HOXA2, HOXA7, HRC, HSF1, HSP90AA1, HSPA5, HTR2A, HTRA1, IFNA10, IFNA4, IFNAR1, IFT52, IFT54, IKBKB, INPP5B, INS, IREB2, IRF3, ITGA6, ITGB1BP1, ITGB2, ITIH3, ITPK1, JUP, KCNAB1, KCNJ15, KDM1A, KIF2A, KIFAP3, KLK12, KRT1, LAMB1, LAMC1, LDB1, LDB2, LEP, LEPR, LIG4, LIMK1, LPAR3, LPIN1, LRP6, LYN, MAPK8IP2, MDM4, MEIG1, MLXIPL, MORC2, MREG, MT-CYB, MYMK, NAB2, NANOS2, NCAM2, NCBP2, NCKIPSD, NCOA3, NCOR1, NDFIP1, NFATC2, NFIA, NFKBIA, NLN, NLRP9, NMT1, NOC4L, NPFF, NPR1, NPY2R, NR1H2, NSMF, NTRK1, NTRK3, NUDT19, OPRD1, OPRK1, OR2AG2, OR2L8, OR52N1, P2RY12, P2RY4, P3H1, PAK2, PALLD, PARD3, PAX9, PCTP, PDE12, PDE2A, PDE8A, PDGFRL, PDXP, PHF10, PHIP, PHLDA2, PHLDB2, PICALM, PIGG, PIK3C3, PIM3, PIP5K1A, PIWIL3, PKM, PLA2G1B, PMP22, POPDC3, POU4F1, PPP1CA, PPP2R1A, PPP3CA, PRAMEF17, PRKACA, PRKCA, PRKD2, PRLR, PSMD10, PSMD2, PSMD7, PTEN, PTK2B, QTRT1, RAB14, RAC1, RAET1G, RAF1, RARG, RASD2, RASSF2, RELN, RET, RGS4, RHOF, RIGI, RNF125, RNF138, RNF180, RNF212, ROCK1, RPH3A, RPL35A, RPS27L, RUNX1, SASH3, SCN1B, SDC1, SEC22B, SERPINB6, SERPINB7, SERPINC1, SERPINE1, SIPA1L1, SLC1A2, SLC25A22, SLC4A5, SLC5A1, SLC9A8, SMARCA4, SMARCE1, SMURF1, SNX6, SOX11, SPAST, SPATA31C1, SPTAN1, SPTBN5, SSBP3, SSTR1, ST7L, STRA6, STXBP1, SUCNR1, SUPV3L1, SWAP70, SYMPK, TAS2R45, TBC1D7, TBXA2R, TENM3, TERF2IP, TFDP1, TFF2, TGFB1, THBD, THOC1, TIAM2, TIPE2, TJAP1, TKFC, TLE4, TLN1, TLR7, TMEM38A, TNF, TNFSF10, TNFSF11, TNFSF4, TNKS, TNNI3, TPBG, TRAK1, TRIB3, TRIM27, TRIM29, TRIM32, TRIM8, TTLL3, UBB, UBE2V1, UIMC1, UPF2, VAMP7, VEGFA, VPS25, WASF1, WNT11, WNT3A, WWOX, ZC3HC1, ZCCHC3, ZFP14, ZNF609
Column: bt-30-1-98-supple2.xlsx-GO_BP-Unnamed_404

Genes (336): AACS, ABCD3, ABCG1, ABHD5, ABL1, ACP3, ACSS1, ACVR1B, ADAM15, ADAM2, AGO2, AHNAK, AKAP6, ALDOB, ALS2, ANKRD27, APBB1IP, APLN, APLP1, AQP9, AR, AREG, ARHGAP4, ARHGAP44, ARHGEF2, ARL2BP, ATF6, ATG5, ATMIN, ATP4A, ATP5IF1, ATP6V1C2, ATP8B4, ATRX, AURKAIP1, BCR, BECN1, BMP5, BPY2B, BSG, C19orf12, C1QC, CACNB2, CAPN1, CASP2, CASQ2, CCAR2, CCDC87, CCL22, CCL4, CCNE1, CDC50A, CDK5R1, CFHR1, CFHR5, CHMP3, CHP2, CNOT6, COG1, CORO1B, CREB3L1, CSRNP3, CUL4A, CUL4B, CXCL12, DEFB119, DHX35, DKK4, DNAH11, DOK5, EIF6, ELMO2, ELOVL2, ENDOG, ESS2, ETAA1, EXOSC10, F11R, FBLN1, FBXL5, FGB, FGF10, FGG, FKBP1A, FOSB, FOXC1, FOXC2, FOXH1, FSCN1, FXR1, FXYD3, GAB2, GABRA3, GABRG1, GALR1, GAS2, GATA6, GCNT1, GFUS, GMIP, GNAQ, GNG2, GPR37, GRB2, GRIN2A, GSN, GTF2F1, GTPBP1, H1-1, H2AX, H4C11, H4C13, HAP1, HCFC1, HEBP2, HEPHL1, HIF1AN, HMGCR, HMOX1, HMOX2, HNF1B, HOXA11, HOXA3, HOXA5, HRG, HSP90AB1, HSPA1A, HSPA6, HTR2B, IFNA13, IFNA5, IFNAR2, IFT54, IGF1, IGSF9B, IHO1, IL1B, IL21, IL23A, INPP5D, INSR, IRS1, ITGB3, ITIH4, JAG2, KCNJ16, KCNK5, KDM1A, KIFAP3, KIT, KLF7, KRTAP5-5, L3MBTL1, LAGE3, LAMB2, LAMC2, LDHA, LFNG, LGALS3, LILRA4, LIMS1, LRP12, LRP5, LTA, LTN1, MAGEL2, MAP1LC3B, MAP3K20, MDM2, METTL16, MGAT3, MIS18BP1, MNS1, MT-ND4, MYO1D, NADK, NBN, NCBP2, NCK1, NEDD4L, NFATC3, NFE2L2, NFKBIL1, NLRP10, NOS2, NPR3, NPY5R, NTSR1, NUF2, NUGGC, NUP54, OMP, OPRK1, OPRL1, OPRM1, OR2AK2, OR5AL1, PAFAH1B1, PAK1, PAK3, PCGF5, PCK1, PDE4B, PDE9A, PDGFRA, PDGFRB, PDPK1, PECAM1, PELI1, PHACTR4, PHLDA3, PHLDB1, PIK3CB, PLAT, PMPCA, POMT2, PPIL6, PPP1R1B, PRELID1, PRKCB, PRKDC, PRNP, PSAP, PSEN1, PSMC4, PSMD11, PSMD3, PSMD8, PTPN2, RAB4A, RAC2, RAP1A, RASAL3, RASSF10, RB1, RBPJ, RETN, REV1, RGS2, RHOA, RIPOR2, RND2, RNF31, RNF6, RNPEP, RPL37, RPL7, RREB1, RRP1B, RSL1D1, RTEL1, RTN2, RUFY3, RUNX1, S100A14, SCN2B, SDC4, SEMA4C, SERPINB7, SERPINE2, SETX, SFRP2, SH3GLB1, SIPA1L1, SIRT1, SLAMF8, SLC1A5, SLC26A5, SLC39A4, SLC4A10, SLC5A2, SLC7A11, SLCO4C1, SNX16, SOCS1, SP3, SPATA31C1, SPTB, SPTBN1, SREBF1, SSTR2, STRA6, SURF1, TAC1, TAOK2, TAS2R46, TEKT3, TFDP2, TGFB1, TGFB1I1, THBS1, TLR2, TLR4, TLR8, TMEFF2, TMEM38B, TMOD4, TNFAIP3, TNPO2, TOR1AIP1, TP63, TPM1, TPR, TPT1, TRADD, TRIM72, TRPM1, TRPM8, TSG101, TSLP, TSPY2, UBC, UBE2B, UCHL1, UCP1, UFC1, UFL1, UFM1, UMODL1, USP33, USP40, VAMP2, VDAC1, VIM, VSX2, VTCN1, WASL, WBP2, WDR11, WLS, WNT3A, YARS2, YWHAH, ZBED3, ZFAND5, ZNF589
Column: bt-30-1-98-supple2.xlsx-GO_BP-Unnamed_405

Genes (333): ACTG1, ACTR3B, ADGRB1, AKAP17A, AKT1S1, ALKBH1, AMOTL2, ANKRD17, APOA4, APOE, APPL2, AR, AREG, ARF6, ARL6IP1, ATAD5, ATP4B, ATP6V0A2, ATP6V0E1, ATP6V1H, ATP8A2, ATR, ATXN3, AVPR1A, BACE1, BLK, BLM, BNIP3, BPIFA1, BPY2B, BPY2C, BRCA2, C6orf120, CABP1, CADPS, CALR, CAPNS1, CARD18, CARS1, CBLN1, CCL23, CCL5, CDC23, CDC42, CDK5RAP2, CELF4, CEP72, CFAP410, CFHR2, CFP, CHD5, CHD7, CHD8, CHTOP, CLEC4D, CLEC5A, CLSPN, CNTN2, COL23A1, COPRS, CUL3, CYFIP1, D2HGDH, DAGLA, DDAH1, DDRGK1, DEFB121, DGAT2, DISC1, DKK3, DNAJC16, DOT1L, DPYSL5, EED, EID1, EIF2AK3, EIPR1, ENHO, ENTPD5, ESPNL, ETV7, FAM13B, FARP2, FBXL4, FGF20, FGR, FHIT, FIGNL1, FKBP1B, FOXA1, FOXA2, FOXC2, FOXD1, FOXO1, FUT7, GABRA4, GABRG2, GAS6, GBA3, GCNT2, GIGYF2, GJA10, GLA, GMNC, GNAT1, GRID2, GRIN2B, GRIP1, GTF2H1, H2BC5, H4C14, H4C3, HABP4, HCFC1, HCLS1, HDAC4, HDAC7, HECW1, HELT, HIBCH, HMX3, HNRNPD, HOXA4, HOXA7, HOXB2, HSP90B1, HSPA1B, HSPA2, HTR2C, IDE, IFNA14, IFNA6, IFNB1, IFT172, IFT25, IHH, IKBKE, IL1R1, IL20, INO80, INPPL1, IRAK1, IRF3, ISL1, ITPR1, JPH4, JUNB, KCNC2, KCNK15, KHDRBS2, KIF13B, KLF5, KLK3, KRIT1, KRTAP5-2, LACRT, LAMTOR1, LATS1, LBP, LDHB, LDLR, LEP, LGALS1, LGALS9, LPAR3, LRRC8E, LTF, LUC7L, LY9, MAD1L1, MAP10, MAP3K20, MAPK1, MAPK15, MARCO, MBD2, MED20, MEF2C, MINK1, MNS1, MOAP1, MRPL2, MTA3, MTMR9, MTNR1B, NAV3, NCK1, NCOA1, NDEL1, NDST1, NF2, NFATC4, NFKBIA, NMT1, NOL11, NR5A1, NSF, NSMCE2, NTRK1, OPRM1, OR10G6, OR1D2, OR2L3, OSM, OXCT1, PACSIN1, PARD6A, PARP9, PAWR, PCTP, PDE2A, PDGFRA, PDK2, PHB1, PIAS4, PIK3CG, PINK1, PLAU, PLN, PLXNA3, PMAIP1, PMEPA1, POR, PPP1R12A, PRAMEF12, PRKCE, PRKCQ, PROX1, PSMC5, PSMD12, PSMD4, PSMD9, PTGDS, PTPN22, RAB11B, RAB3GAP1, RAB5A, RAP1A, RAPGEF1, RASGRF1, RC3H2, RETN, RGCC, RGS3, RIGI, RIMS1, RIPK1, RMND1, RNF34, ROBO1, RPH3AL, RPL23, RPL37A, RPL7A, RPS6KA4, RRAD, RTF2, RUNX1, RUNX3, RYR2, S100A8, SCG2, SCN9A, SCX, SEPHS2, SERPINB8, SESN2, SFRP2, SH3BP4, SH3GL3, SH3GLB1, SIGIRR, SIRT2, SLC17A8, SLC25A23, SLC5A3, SLC6A1, SLC8B1, SLMAP, SMARCD3, SPARC, SPATA31C2, SPTBN1, SREBF2, SRGAP2, SRGAP2C, SSTR3, STOX1, STT3A, SYDE2, SYT7, TACR2, TACSTD2, TAS2R30, TERF2IP, TGFB1, TGFB2, THBS1, THBS4, TICAM2, TMEM38A, TMOD1, TMOD3, TNFAIP3, TNFRSF1A, TNFSF12, TNIK, TP53INP2, TPD52, TPR, TRAK1, TRAPPC12, TRAPPC9, TRIM23, TTK, UBA6, UBE2A, UBE2N, UBQLN1, UBQLN2, UCKL1, UCP2, USP33, UVRAG, VLDLR, VMP1, WDR77, WEE2, YBX1, YPEL5, ZCCHC9, ZMIZ1, ZPR1
Column: bt-30-1-98-supple2.xlsx-GO_BP-Unnamed_406

Genes (335): ACTN2, ADGRE2, ADGRE3, AGRN, APC, APPL1, ARL2BP, ATP5IF1, ATP9B, BACE1, BAD, BANK1, BMP4, BMP6, BNC1, BNIP3L, BPY2C, BTRC, C2CD2L, C3, C3AR1, CACNG8, CAND1, CARMIL1, CAT, CBFB, CCL24, CCL3, CCL7, CCN1, CCNJ, CCNY, CD36, CD38, CDH1, CDY1B, CLCA4, CLEC5A, CRADD, CUL2, CUL4B, CUX2, CXXC5, CYTH3, DDIT4, DEFB123, DKK2, DND1, DPY19L4, DTL, DUSP22, ELMOD3, ENPP3, EPB41L4B, EPS8L2, ETNK2, FASLG, FCHSD1, FFAR3, FGF13, FGF18, FGF21, FGFR1, FLT1, FMN2, FOXA2, FOXE1, FUT8, FZD6, G6PC2, GABRA5, GABRG3, GAPVD1, GGA1, GRIN2C, GRN, GTF2H2, GZMA, H1-7, H2BC3, H4C8, HDAC1, HDAC9, HECW2, HJURP, HNF4A, HOXA5, HOXA9, HOXB4, HSPA2, HSPA8, HTR1A, HTR3A, HYAL2, ID1, IDH1, IFNA16, IFNA7, IFNE, IHH, IL2, IL23A, IMPACT, INSIG1, INTS13, INTS6L, IRAK2, IRF5, IRGM, IRS2, ISL1, ITCH, ITGA3, JAK3, JPH3, KAZALD1, KCNE1, KCNIP3, KLHDC10, KLHL24, KLHL3, KRT16, KRT75, KRTAP5-6, LAMTOR2, LBP, LCN2, LDB2, LDHC, LEMD3, LEP, LGALS3, LGALS9, LOXL2, LRRC52, LYN, MAD1L1, MAFB, MAML1, MAPK11, MAVS, MCEE, MGAT3, MID1IP1, MMP12, MMP20, MRPL4, MRPS2, MSH2, MYCBP2, MYO18A, MYO1G, MYO5A, NCBP2, NCK2, NCSTN, NEDD9, NFKB1, NFX1, NHLRC3, NINJ2, NLGN3, NME5, NMUR2, NOD2, NOL12, NOS2, NPFF, NPHP4, NR1H2, NRP2, NTPCR, NTSR1, NUMA1, NUP62, OMG, OPRL1, OR1F1, OR2M2, OR4F5, OR52B6, OSM, OXT, P4HB, PAK2, PAX1, PAXIP1, PDCD2, PDGFRB, PDK2, PDK4, PERP, PGM2, PHB1, PHF1, PHGDH, PHPT1, PI4KB, PIGX, PIK3CB, PLA2G2D, PLAC8, PLAUR, PLEKHA1, PML, PPP1R12B, PPP1R2C, PPP2R5C, PPP3CA, PPP4R4, PRAMEF8, PRKAR1A, PRKCI, PRKCZ, PRKN, PSMC6, PSMD10, PSMD13, PSMD5, PUS3, RAB11A, RAB18, RAB1B, RAB20, RAB29, RAD23A, RAP1B, RASA3, RCC1L, RELA, RELN, RGS4, RHOQ, RIPK1, RNF14, RNFT1, ROBO2, ROCK1, ROR2, RPL38, RPL8, RRAS, S100A1, SAA1, SAMD4A, SCARB2, SCX, SELENOP, SEMA3B, SEMA3G, SEPHS1, SEPHS2, SERP1, SERPINA7, SERPINB9, SERPING1, SGK3, SGPL1, SGTA, SH3KBP1, SHH, SHLD2, SIGLEC9, SLC39A10, SLC39A7, SLC66A2, SLC6A4, SMO, SMPD1, SNW1, SNX9, SOCS3, SOD1, SOST, SOX17, SPP2, SPTBN2, SS18L1, SSTR5, STAC3, STAP1, STAR, STMN1, SYT11, TAB2, TAS2R19, TBC1D9B, TEK, TERT, TGFBR2, THY1, TIMM10B, TLR2, TMEM109, TMEM38A, TMOD2, TMSB4X, TNC, TNF, TNS2, TPPP3, TRAF6, TRIM15, TRIM33, TRPV4, TSC1, TSC2, TSPO, TUB, TUBA4A, TXNRD1, UBE2B, UBE2V1, UBQLN1, UFM1, USP44, USP47, USP50, USP8, VEGFA, VEGFD, VIT, WBP2, WDR33, WFDC10B, WNK4, WNT3, WNT3A, WWTR1, XBP1, ZC3H12A, ZNF135, ZNF318, ZNF568, ZRSR2
Column: bt-30-1-98-supple2.xlsx-GO_BP-Unnamed_407

Genes (326): AATF, ABHD12, ACVR1, ADNP, ALDOA, ALK, AMPD3, ANKLE2, ANXA1, APCS, APOA2, APOB, APOBEC1, APOH, ARF1, ARHGAP4, ARRB2, ASB4, ATP6V1E2, ATP7A, AVP, AZU1, BAD, BAIAP3, BCR, BOK, BRCA1, C1QBP, CACNG7, CADM1, CAMK2D, CAPN1, CASP3, CAT, CCK, CCL25, CCL4, CCL8, CCT6A, CD209, CD2AP, CDK1, CDK5RAP1, CDK5RAP2, CEACAM1, CELF4, CELF6, CEP78, CHCHD10, CHD6, CHRNA10, CLEC4A, CNTNAP2, COXFA4, CPLX3, CPPED1, CRTC1, CUL1, CXCL9, CYTH2, DDX39B, DEFB124, DKK1, DRC4, DUSP11, DYNLL1, EFEMP1, EIF2B4, ELOVL6, ENPP1, ENPP3, EPRS1, FABP9, FBXW8, FFAR2, FGFR2, FKBP1A, FMR1, FOLR1, FOXA3, FOXF1, FOXI1, FOXO1, FPR1, FPR2, FRK, FYN, GABRA6, GABRP, GALNT18, GAS6, GATA3, GBA1, GCG, GJC2, GORAB, GPAM, GRIN2D, GTF2H3, H3-3A, H4C15, H4C2, HDAC2, HIP1R, HOXA7, HOXB5, HOXB8, HRNR, HSP90AA1, HSP90B1, HSPA9, HTR1B, IDH2, IFNA17, IFNA8, IFNG, IFT22, IL1A, IL4, INVS, IRF3, IRS1, ITGA3, ITGA5, ITIH5, KDR, KRTAP5-7, LDLR, LEF1, LEP, LFNG, LGALS9, LHX1, LHX9, LIPG, LMBR1, LRP1B, LRTM2, LSM14A, MAD1L1, MAIP1, MAP2K4, MAP4K3, MAPK1, MAPRE1, MBNL3, MCM9, MLC1, MMRN2, MOAP1, MRPS7, MSH2, MSH4, MTOR, NAIP, NANOS3, NDE1, NEK1, NFKB2, NLGN1, NLRP2B, NODAL, NOP53, NOS2, NOS3, NOX5, NRP1, NUDT15, NUP88, OAS2, OR2A4, OR2C1, OR2T33, OSBPL2, OTC, OTOG, OXTR, P2RX7, PAEP, PAF1, PAFAH1B1, PAK3, PARVB, PCBP4, PDCD1LG2, PDE4B, PDE4D, PDK4, PDPK1, PDXDC1, PEX11B, PEX16, PICALM, PID1, PIK3C3, PIK3CA, PIK3CD, PIK3R1, PIK3R4, PLCG2, PLEKHA2, PNPT1, POU4F1, PPARA, PPEF2, PPP1R9A, PPP1R9B, PPP3CB, PRAM1, PRAMEF17, PRKACA, PRKD1, PRL, PSMD7, PSME1, PTAFR, PTCD3, PTGS2, PYCARD, PYGB, RAB11FIP1, RAB3A, RAD23B, RAP2B, RBM10, RGCC, RHOA, RIPK2, RIPOR2, RPIA, RPL24, RPL39, RPL9, RPTOR, RREB1, SBDS, SCN1A, SELENOW, SEMA5B, SEPHS1, SERPINB10, SERPINB7, SFN, SH2D1A, SHANK1, SHH, SHOX2, SHROOM2, SIN3A, SIRT7, SLC26A5, SLC27A1, SLC44A4, SLC7A11, SLC9A1, SLC9A4, SMPD2, SMPD3, SNCA, SNX9, SOCS1, SOCS5, SOS1, SOX17, SRC, SRPX2, STARD3NL, STAT1, STRBP, STXBP5L, SULF1, SULT1A2, SUPT3H, SYNGR1, TAS2R20, TBC1D3F, TBPL1, TBX3, TFAM, TFF1, TGM2, THNSL2, THY1, TLR9, TLX2, TMEM14A, TMEM165, TMSB4X, TNFSF14, TNFSF18, TNR, TP53, TRIM67, TRPC1, TRPM2, TRPT1, TSG101, TSKS, TSPAN8, TUBA8, TUBB2A, TULP1, TYRO3, UBE2D3, UBE2D4, UBE2V2, UCN, UNC13A, UPF1, USH2A, VASH1, VPS4B, VWA2, VWC2L, WAC, WAPL, WDR1, WDR19, WNK2, WNK3, WNT3A, WNT5A, ZFP36L2, ZGPAT, ZMYM2, ZNF292
Column: bt-30-1-98-supple2.xlsx-GO_BP-Unnamed_408

Genes (327): ABL1, ABRAXAS1, ACE2, ACKR3, ALDH5A1, ALOX12, ANXA2, ASB1, ASIC1, ATAD2B, ATP6V0D1, B3GNT8, BACE1, BCAS3, BDKRB1, BMF, BMP10, BMP7, BRAF, CAB39, CALCA, CALCR, CAPNS1, CARD9, CASP3, CASTOR1, CCDC88A, CCL11, CCL5, CCN3, CCNE2, CCR2, CD276, CD34, CDC42, CDC73, CELF5, CEP131, CEP83, CFLAR, CINP, CLEC4A, CLEC4E, CLRN1, CLTRN, CNOT6L, CREB3L2, CSRNP2, CX3CL1, CYTH1, DACT1, DBNL, DEFB125, DICER1, DPY30, DTNBP1, DUOX2, EDEM1, EIF2B2, ENPP1, ENPP2, ENPP3, ERCC2, EVL, FADD, FBXO22, FBXW7, FGF21, FGG, FHL1, FIGLA, FKBP1B, FLG2, FLT3LG, FOLR2, FOXE1, FOXJ1, FOXL2, FOXP3, FPR2, FXYD7, GABRB1, GATA6, GCGR, GDPD2, GLB1, GOLGA8O, GPI, GPR15LG, GPR65, GPRC5B, GPT2, GREM1, GREM2, GTF2H4, H3-3B, H4C5, HACD3, HAMP, HDAC4, HDGF, HELLS, HES4, HHEX, HINFP, HNF1A, HNF4A, HOMER3, HOXA5, HOXA9, HOXB7, HOXC10, HPS4, HRG, HSP90AA1, HSP90AB1, HTR2A, ICAM1, IDE, IDH3A, IFNA10, IFNA21, IFNGR1, IFT54, IL17RA, IL1B, IL4R, IL7, INPP5F, IRF8, IRS1, IRS2, ITGA2, ITGAM, ITGAV, ITGB8, KCNJ11, KCNJ8, KCTD13, KDM4C, KIF25, KIFAP3, KIT, KRTAP1-5, KRTAP5-11, LACRT, LEP, LGALS1, LGR4, LHX9, LIF, LIPC, LPL, LRP8, MACROH2A2, MAP10, MAPK3, MAPK8IP3, MEIOB, MESP1, MIA3, MIEF1, MIXL1, MKNK2, MLST8, MMP14, MRPL20, MSH4, MSN, MT1HL1, MTMR2, NCK1, NCKAP1L, NEDD4, NEK4, NEURL1, NF1, NFKBIL1, NIPAL2, NLRP1, NOTCH1, NPEPPS, NR1D2, NR1H4, NSMCE4A, NUP98, OR2AT4, OR2M7, OR3A1, OR4K1, OR51F1, OTULIN, OXT, P2RX1, P2RY1, P2RY12, PAFAH1B1, PCDH8, PDE4D, PDE5A, PDGFB, PDS5B, PEX1, PEX11A, PEX13, PHLDA3, PI4K2A, PIK3CA, PIK3CB, PIK3R4, PIN1, PLAGL1, PLCB1, PLCG2, PLEC, PLPP5, POU4F2, PPM1D, PPP1R15B, PPP2CA, PPP3R1, PPRC1, PRKAR2B, PRKCB, PRNP, PROX1, PRR5L, PSEN1, PSMD1, PSMD10, PSMD11, PSMD8, PSME2, PTAFR, PTEN, PYGL, RAB3D, RAB3GAP1, RANGRF, RASGEF1A, RBBP6, RBP4, RBPJ, RCVRN, REG1A, REST, RGCC, RGPD5, RIOK1, RIPK1, RNASE2, ROCK1, RPGRIP1L, RPL10, RPL41, RTKN, RYK, SCAP, SCN1B, SERPINI1, SF3B5, SGCB, SGK3, SLC12A5, SLC30A10, SLC34A1, SLITRK5, SMAD3, SMG5, SNCA, SNX5, SOCS3, SOD1, SOX1, SPATA31A1, SPSB2, SPX, SRCIN1, SRD5A1, STAP1, STC1, STK24, STX7, SULT1A1, SVBP, SYNGAP1, TAOK1, TAS2R50, TBC1D7, TBK1, TBX21, TFCP2L1, TFDP1, TGFB1, TGM3, TGM5, TIAM1, TIFAB, TMBIM1, TNC, TNF, TNFSF10, TNIK, TP53BP2, TRAF3, TRIM32, TRPC3, TRPC4AP, TRPC5, TSC1, TYW2, UBA52, UBE2N, UBE2V2, UBE2W, UGP2, UNG, USP46, USP9X, VPS4B, WNK2, WNT7A, WNT7B, XCL1, XKR9, YBX2, ZC4H2
Column: bt-30-1-98-supple2.xlsx-GO_BP-Unnamed_409

Paper: PMC8724844 (part 97 of 138)
